Gene lists read by software from the paper's tables and supplementary files (Rummagene). Names were converted to human gene symbols, whatever the organism studied; row order is not kept.

Genes (218): IL2RG, BTG2, CLIC2, FGL2, GBP1, ABI3BP, C3, MMP13, CPA3, IL2RB, MFAP4, SPOCK2, IBSP, PLIN1, CCR7, GIMAP4, HLA-DQA1, CD79B, APOL3, GZMA, MAOB, MS4A6A, C7, LYZ, SIT1, CHRDL1, IGFL3, GZMB, EOMES, RIPOR2, THEMIS, SLAMF1, ADM, APLN, P2RY10, P2RY8, CXCL13, CTSW, PLA2G2D, GZMH, EVI2B, CXCL8, SELP, KLRB1, IL33, RNASE6, LAX1, STAT1, PRKCB, CXCR6, POU2AF1, CXCL11, BIRC3, SMOC1, ABCB1, CCDC69, TRAT1, CXCL9, ZAP70, ICOS, COL17A1, CXCR3, CST7, PI16, MMRN1, SLAMF6, XCL2, ATP6V0D2, GPR183, GIMAP6, JCHAIN, CD48, LCK, IKZF1, CCR4, GZMK, CD8A, DIRAS1, TAGAP, IDO1, GJB2, MMP12, HLA-DRB1, AOAH, SLC16A3, IL7R, FCER1A, CD53, EN1, TIGIT, C16orf54, PPP1R16B, MS4A1, ENPP2, CD5, HLA-DRA, CCL21, IRF4, NAT1, ANGPTL4, SCGB2A2, TRIM22, IKZF3, UBD, IRF8, CLEC10A, GPR171, ADH1B, S1PR1, GBP4, MMP9, GBP5, MZB1, MUCL1, APOBEC3G, OR2I1, TFAP2B, GZMM, HLA-DQA2, PTPRC, PYHIN1, GAL, PFKP, SLA2, CD74, CAVIN2, MSLN, IGLL5, PTGDS, CHI3L1, SASH3, RFLNA, HLA-DQB1, LAMP3, CD38, C5orf46, IL10RA, LTB, ITM2A, CCL19, COL11A1, CSPG4, S100A2, ITK, CD247, ACKR1, EHF, CST1, ALDH1A1, PLPP4, PRF1, CCR5, HLA-DPB1, CD1E, MPEG1, ITGAL, SH2D1A, TMEM158, SELL, CD3D, CD1C, HLA-DPA1, CD40LG, TREM1, KRT16, CKB, CD96, CD3G, CD79A, PHLDA2, CXCL10, SRGN, SLAMF7, HLA-DOA, SIRPG, TNFRSF17, SPP1, AQP9, CYTIP, APOD, MMP1, KRT81, ADIPOQ, ADAMTS15, CD8B, COL9A3, F2RL2, EBI3, TGFBR2, HLA-DQB2, THRSP, CCL5, SPARCL1, GPR174, TESPA1, CD6, CD2, HLA-DRB5, FYB1, P2RY13, GIMAP7, MEOX1, EEF1A2, THBS4, PLAAT4, PCSK1N, CD69, SELENOP, OGN, NKG7, CD52, CA9, COL14A1, CXCL14, CD27, CD3E, CILP, CCR2
Column: thnov10p11938s3.xlsx-Table_S4-gene_symbol
Caption: Supplementary table S4  Click here for additional data file

Paper: PMC7667685
